Paper: PMC13683250
Source: Rummagene, which extracts columns of genes from supplementary tables. Genes are given as human symbols even where the study used another organism, and not in the table's order.

Column: v1.xml-Table_2-Gene_Variant
Genes (10): MUC5B TOLLIP RTEL1 TERT DKC1 TINF2 PARN NAF1 FAM13A LRRC34
